Gene lists read by software from the paper's tables and supplementary files (Rummagene). Names were converted to human gene symbols, whatever the organism studied; row order is not kept.

Genes (11): PDX1, MADD, AMT, SLC2A2, ADRA2A, G6PC2, FADS1, P2RX2, WARS1, ELP1, FOXA2
Column: dc162625.nxml--Genes
Caption: magnitude of the effect on FG, type 2 diabetes, and CAD are presented in **Table 1**  Characteristics of genetic variants considered for use in Mendelian randomization analysis of the effect of FG on CADG6PC2SLC2A2AMTPCSK1, MIR583IKBKAPADRA2AMADDFADS1P2RX2PDX1WARSFOXA2

Paper: PMC5399655
